Paper: PMC5334791
Source: Rummagene, which extracts columns of genes from supplementary tables. Genes are given as human symbols even where the study used another organism, and not in the table's order.

Column: NIHMS71051-supplement-Supplementary_Table_2.xlsx-Supplementary_Table_2-Target_gene
Caption: of TCR signaling and 23 transcription factors, targeting each gene with three distinct gRNAs (**Supplementary Table 2**)
Genes (32): NFKB2, NFATC2, TUBB, RELB, EGR2, ETS1, DOK2, GATA3, EGR1, LAT, EGR3, ZAP70, PTPN6, NFKB1, JUND, NR4A1, MVD, LCK, PTPN11, DHODH, RUNX2, NFATC3, RELA, FOS, JUNB, REL, NFAT5, BACH2, JUN, NFATC1, RUNX1, EGR4
